Paper: PMC12627486
Source: Rummagene, which extracts columns of genes from supplementary tables. Genes are given as human symbols even where the study used another organism, and not in the table's order.

Column: 41398_2025_Article_3698.nxml-Table_1-Gene_Name; 41398_2025_3698_MOESM3_ESM.xlsx-DE_results_mono_1-Unnamed_8; 41398_2025_3698_MOESM3_ESM.xlsx-DE_results_mono_2-Unnamed_7; 41398_2025_3698_MOESM3_ESM.xlsx-DE_results_mono_3-Unnamed_7; 41398_2025_3698_MOESM3_ESM.xlsx-DE_results_mono_4-Unnamed_7
Genes (88): DTWD2, CMTR2, ACE, TUFM, ACKR3, SURF1, MAU2, TOR1A, UBXN1, H2BC4, CTSW, RUBCNL, EEF1E1, ICOSLG, MRPL54, FBXO11, TTC23, INTS2, TASOR, UPF3A, SIPA1L2, FBXL20, ETFDH, FAM177A1, SPHK1, ZSCAN18, TOMM40, CANX, SPNS1, KCNH2, SGF29, TMEM192, SLBP, HRH4, RAB32, ZBTB43, FBXO2, TRABD, ARID4A, PDCL3, ZDHHC17, FTSJ3, YPEL5, SORBS1, PVR, ZNF493, ELP3, SLC9B2, GBP3, PTGS1, NPIPB13, APP, GINS3, GALC, DCP2, SLC48A1, U2SURP, TCP11L1, IVD, TP53RK, WDSUB1, ZNF419, PIGP, MARCHF2, GNL3, CMTM8, NAV1, ACADSB, CDC42EP2, SELENBP1, LRP5, CCDC138, MRPL57, CLIP4, ITPR1, UGGT1, KARS1, ZCCHC2, ENPP4, GOLGA3, MED22, ZNF429, GNG7, FBRSL1, CTC1, LILRA5, P4HA2, NUSAP1

Column: 41398_2025_Article_3698.nxml-Table_2-Gene_Name
Genes (35): GNG7, FBXO11, ZDHHC17, ARID4A, ITPR1, U2SURP, SELENBP1, CMTR2, HRH4, INTS2, SLBP, UBXN1, CTSW, TASOR, LILRA5, CANX, CDC42EP2, ETFDH, UPF3A, ENPP4, SGF29, TUFM, TRABD, FBXO2, CLIP4, GOLGA3, ZNF493, ACADSB, SLC48A1, RAB32, MRPL54, SURF1, MARCHF2, SPHK1, APP

Column: 41398_2025_3698_MOESM2_ESM.xlsx-OTTERS_TWAS_Monocyte_GOI_DE_Val-Unnamed_20
Genes (86): MAU2, CTSW, ENPP4, EEF1E1, SELENBP1, TRABD, PVR, P4HA2, SGF29, ZNF419, FBXO2, PIGP, FBRSL1, RAB32, GNG7, WDSUB1, LRP5, SORBS1, ZDHHC17, TCP11L1, NAV1, SIPA1L2, TASOR, ICOSLG, KARS1, MARCHF2, GALC, ZNF429, ZNF493, CANX, FAM177A1, LILRA5, INTS2, TOMM40, TMEM192, TP53RK, YPEL5, CMTR2, H2BC4, MRPL57, MED22, GBP3, ARID4A, GNL3, CLIP4, FBXO11, ZBTB43, ZCCHC2, FBXL20, FTSJ3, NPIPB13, UBXN1, HRH4, IVD, RUBCNL, SPNS1, ITPR1, SLC9B2, UPF3A, CTC1, GOLGA3, ELP3, SURF1, TTC23, CMTM8, DCP2, GINS3, SLC48A1, PTGS1, MRPL54, ZSCAN18, SLBP, SPHK1, KCNH2, CCDC138, UGGT1, U2SURP, APP, ETFDH, TOR1A, ACADSB, NUSAP1, CDC42EP2, PDCL3, ACKR3, TUFM
